Paper: PMC7138429
Gene lists read by software from the paper's tables and supplementary files (Rummagene). Names were converted to human gene symbols, whatever the organism studied; row order is not kept.

Column: 978-3-642-27426-8_Chapter_18.nxml--2_-
Caption: the innate immune system (Ge et al. 2010a). It can be seen from Table **3**  Effect of 2′-O-Me modification on immune stimulation by sshRNAs−IFN-bIL-6TNF-aTLR3TLR7TLR8RIG-IPKR
Genes (7): EIF2AK2, IL6, RIGI, TLR3, TLR7, TLR8, TNF
